Paper: PMC11906083
Gene lists read by software from the paper's tables and supplementary files (Rummagene). Names were converted to human gene symbols, whatever the organism studied; row order is not kept.

Column: pone.0319518.s002.docx-1-S2_Table_2_Search_strategy_for_CINAHL_21_2_24; pone.0319518.s003.docx-1-S3_Table_2_Search_strategy_for_CINAHL_9_10_24
Genes (19): PSMD1, RPS20, RPS15, RPS17, RPS5, RPS13, RPS27, RPS18, RPS21, RPS29, RPS23, RPS16, RPS24, RPS28, HTR1E, RPS26, FAU, RPS25, RPS19
